Paper: PMC9314700
Gene lists read by software from the paper's tables and supplementary files (Rummagene). Names were converted to human gene symbols, whatever the organism studied; row order is not kept.

Column: AJMG-188-1990-s001.docx-0-Gene
Caption: Full details of the genes located in the deletion can be found in Table **S1**  TABLE S1 OMIM numbers and haploinsufficiency scores for genes in the deletion region  Click here for additional data file
Genes (6): C16orf95, FBXO31, FOXC2, FOXL1, MAP1LC3B, ZCCHC14
